Paper: PMC12818864
Gene lists read by software from the paper's tables and supplementary files (Rummagene). Names were converted to human gene symbols, whatever the organism studied; row order is not kept.

Column: txd-12-e1882.nxml-TABLE_2-Gene_symbol
Genes (19): AQP1, BANK1, CD19, CDKL1, CRAT, DCAF11, FCRL2, FCRL5, GRINA, HDGF, KLHL14, MAF1, NPRL3, OSBPL10, PTMS, SLC38A5, TMC5, TMEM63B, YBX1

Column: txd-12-e1882.nxml-TABLE_3-Gene_symbol
Genes (19): C19orf12, CPNE2, ERG, FAM47E-STBD1, GPR171, H2AC16, HP, ITGA9, KLRC3, KLRC4, MED12L, MSRB3, MYBL2, NOS1AP, STOM, THEMIS, YWHAH, ZDHHC3, ZNF625
